Gene lists read by software from the paper's tables and supplementary files (Rummagene). Names were converted to human gene symbols, whatever the organism studied; row order is not kept.

Genes (13): TP53 E2F4 NUPR1 DICER1 ESR1 CCND1 IFNG IL1B ERBB2 RB1 CDKN1A TNF TGFB1
Column: EHP1318.nxml--Upstream_regulator
Caption: in IPA. Table 4 shows the top upstream regulators using the common DEGs and **Table 5**  Top upstream regulators identified by IPA using unique DEGs to TPP, IPTP, and troglitazoneTPPDICER1miR-7155-5p (miRNAs w/seed CUGGGGU)miR-4667-5p (and other miRNAs w/seed CUGGGGA)IPTPbeta-EstradiolLipopolysaccharideDexamethasoneTNFTGFB1IFNGESR1TP53IL1BTroglitazoneERBB2CCND1RB1E2F4CDKN1ANUPR1calcitriolVegf

Paper: PMC5915190
